Paper: PMC8766492 (part 1 of 4)
Gene lists read by software from the paper's tables and supplementary files (Rummagene). Names were converted to human gene symbols, whatever the organism studied; row order is not kept.

Column: Table_1.xlsx-DvC_unstratified-gene_symbol
Caption: Stratified analysis allowed the identification of phase and disease stage where dysregulation occurred ( **Supplementary Table S1**)  Click here for additional data file
Genes (1312): AAAS, AASDHPPT, ABCB10, ABCC3, ABCE1, ABHD14B, ABRAXAS1, ACADM, ACKR1, ACOT13, ACSL3, ACTL6A, ACTR6, ACYP1, ADAM12, ADAMTS10, ADAMTSL4, ADAT1, ADCK5, ADCY8, ADGRL4, AFG3L2, AGA, AGGF1, AGL, AGPS, AGR3, AIRIM, AK3, AKIRIN1, AKR1C3, ALDH1A1, ALDH9A1, ALG14, ALMS1, AMMECR1, ANAPC2, ANK2, ANKMY2, ANKRD13B, ANKRD13C, ANKRD29, ANKRD6, ANLN, ANO4, ANP32E, ANXA3, ANXA7, AP2A1, APOBEC3B, APOD, APPL1, AQP3, AREL1, ARFGAP3, ARFIP2, ARHGAP18, ARHGDIA, ARL14EP, ARL15, ARMC3, ARMCX1, ARMCX3, ARMCX5, ARRDC4, ASAP2, ASB3, ASF1A, ASNSD1, ASPDH, ATAD1, ATAD2, ATG4C, ATL1, ATMIN, ATOSA, ATP10D, ATP13A2, ATP1B1, ATP23, ATP2C1, ATP5F1A, ATP5PB, ATP6V1F, ATP8B1, ATPAF1, ATR, AURKA, B3GALNT1, B3GNT8, BAG2, BANF1, BAZ1A, BAZ2B, BBC3, BBIP1, BBS12, BBS2, BBS4, BBS7, BCAM, BCAS2, BCL3, BEX5, BIVM, BLOC1S2, BLOC1S6, BNIP2, BORCS7, BPGM, BPIFB1, BRCC3, BRSK1, BTAF1, BTBD2, BTG2, BTN3A2, BTN3A3, BUB1B, C11orf97, C17orf75, C1D, C1GALT1C1, C1QL1, C1orf94, C2CD5, C2orf69, C2orf76, C3orf38, C4orf46, C6orf120, C7orf57, C8orf48, CAAP1, CACHD1, CADM1, CALCOCO1, CAP2, CAPSL, CAPZA2, CARD16, CASP3, CASP6, CASP8AP2, CAT, CAV2, CBR4, CBX3, CCAR1, CCDC146, CCDC28A, CCDC43, CCDC59, CCDC91, CCDC92B, CCL21, CCNA1, CCNA2, CCNB1, CCNB1IP1, CCNB2, CCNC, CCNE2, CCNJ, CCNYL1, CCT6B, CCT8, CD37, CD58, CD74, CDC23, CDC42EP1, CDC6, CDC7, CDCA7L, CDH13, CDK1, CDK7, CDKN2AIP, CDKN3, CDO1, CEBPZ, CENPB, CENPE, CENPF, CENPH, CENPK, CENPL, CENPS, CENPU, CENPW, CEP192, CEP55, CEP57, CEP70, CEP76, CETN2, CETN3, CFAP263, CFAP36, CFAP95, CFD, CFI, CFL1, CHCHD3, CHD1, CHMP2B, CHMP4C, CHMP5, CHORDC1, CHPF, CHSY1, CHUK, CHURC1, CIBAR1, CIC, CIPC, CIRSR, CITED4, CLCC1, CLDN4, CLEC3B, CLGN, CLK4, CLNS1A, CLPTM1, CMAS, CMPK2, CMSS1, CMTR2, CNN3, CNOT7, CNTN3, COIL, COL21A1, COL6A1, COL6A2, COMMD10, COMMD2, COMP, COPS4, COPS5, COQ2, COQ5, COQ8B, COX7B, CPE, CPM, CPNE7, CPSF3, CPTP, CRACD, CREB3L1, CRISPLD1, CRNKL1, CRY1, CRYZ, CSDE1, CSRP2, CST1, CSTF2, CSTF3, CTF1, CTHRC1, CTNNB1, CTR9, CTSW, CTSZ, CTXN1, CUL2, CWC22, CWC27, CXorf38, CYP11B2, CYP2A13, CYP4A11, CYP4F12, DAAM1, DACH1, DARS1, DBF4, DBR1, DCAF13, DCAF15, DCDC2, DCK, DCPH1, DDHD2, DDX60, DDX60L, DEK, DENND4C, DEPDC1B, DHX29, DIO2, DIPK1A, DIS3L, DKK3, DLGAP5, DMTN, DMWD, DMXL1, DMXL2, DNAAF10, DNAAF2, DNAAF4, DNAI7, DNAJA1, DNAJA2, DNAJB6, DNAJC10, DNAJC9, DNM1L, DOCK4, DONSON, DPH3, DPM1, DPY19L1, DPY19L3, DRAM2, DRC9, DSG2, DSN1, DTL, DUOX1, DUSP1, DYNLRB2, DZIP1, E2F8, EAF1, EAPP, EBAG9, EBNA1BP2, ECI2, ECPAS, ECT2, EED, EEF1AKMT2, EEIG2, EFCAB7, EFEMP1, EFHB, EGFL6, EGR1, EHHADH, EI24, EIF2AK3, EIF2AK4, EIF3E, EIF3F, EIF3L, EIF5B, ELN, ELOVL6, EMILIN3, EML1, EML3, EMP3, ENOPH1, ENPP2, ENPP4, ENPP5, ENTPD7, EOGT, EPB41L2, EPB41L3, EPC2, EPHX1, EPN1, ERGIC2, ERI1, ERLIN2, ERMAP, ERMP1, ESF1, ETAA1, ETFA, ETFDH, ETNPPL, EXOC1, EXOC3L2, EXOC8, EXTL2, EZH2, F13A1, F2R, FAHD1, FAIM, FAM13B, FAM169A, FAM217B, FAM220A, FAM221A, FAM3D, FAM81B, FANCI, FANCL, FASTKD1, FASTKD2, FASTKD3, FBN2, FBXL4, FBXO33, FBXO5, FCGBP, FEM1C, FERMT2, FH, FHL3, FIGNL1, FIRRM, FIZ1, FKBP14, FKBP8, FLVCR1, FMR1, FNBP1L, FOCAD, FOLH1, FOS, FOSB, FOSL1, FREM2, FRMD4B, FRMD6, FSAF1, FUNDC1, FURIN, FXYD1, FXYD5, FZD6, GAL, GALNT7, GBP1, GBP3, GCA, GCH1, GCLC, GET1, GGH, GGPS1, GGTA1, GHDC, GHR, GHRL, GIMAP2, GIMAP7, GINM1, GIPC1, GJB6, GKAP1, GLA, GLT8D1, GLT8D2, GLUD1, GMCL1, GMNN, GNAI1, GNAI3, GNL2, GNLY, GOLGA5, GOLM1, GON7, GORAB, GPAM, GPATCH1, GPBAR1, GPM6B, GPR137C, GPSM3, GPX3, GPX8, GRB14, GRINA, GSAP, GSKIP, GSPT2, GSTT4, GTF2B, GTF2H3, GUCA2A, H2AZ1, H2AZ2, H4C3, HACD2, HADH, HADHB, HAT1, HAUS1, HAUS3, HDAC7, HDGFL3, HDHD2, HEATR5B, HECTD3, HERPUD2, HIBADH, HIBCH, HIGD1A, HIP1R, HK2, HLTF, HMCN1, HMG20A, HMGB2, HMGN3, HMMR, HMX1, HNF1B, HOATZ, HPS5, HS2ST1, HSD17B12, HSDL2, HSF2, HSP90B1, HSPA13, HSPB6, HSPBAP1, HSPG2, HTR2B, ICE1, IER2, IER3, IFI16, IFI44, IFI44L, IFIH1, IFIT1, IFIT3, IFT38, IFT70A, IGSF8, IK, IKBIP, IL13RA1, IL17C, IL2RG, IL33, IL34, ILF2, IMPA1, IMPACT, ING2, INKA1, INTS13, INTS2, INTS7, INTU, INVS, IPO5, IQGAP2, IRAK1BP1, IRF2BP1, IRX3, ISOC1, ITGA3, ITGB3BP, JADE3, JKAMP, JOSD2, JSRP1, JUNB, JUND, JUP, KATNA1, KBTBD6, KBTBD7, KCNS1, KCTD18, KCTD3, KDM3A, KDSR, KIAA0232, KIF11, KIF14, KIF15, KIF20A, KIF21A, KIF23, KIF4A, KIN, KIR2DS4, KIZ, KLF10, KLHL5, KLHL8, KMO, KMT5C, KPNA2, KPNA3, KRABD4, KRABD5, KYAT3, LACTB2, LAD1, LAMA1, LAMTOR3, LAP3, LCLAT1, LEFTY1, LEO1, LIAS, LILRB3, LIMA1, LIMCH1, LIMS1, LIPA, LLPH, LMNB1, LNPK, LONRF2, LRIF1, LRP11, LRR1, LRRC1, LRRC25, LRRC37A3, LRRC40, LRRC61, LRRFIP1, LRRN1, LSM5, LTBP4, LXN, LY75, LYN, LYPD3, LYRM1, LYSET, LYZ, LZIC, M6PR, MACO1, MAD2L1, MAGT1, MAN2A1, MAP1S, MAP3K20, MAP4K3, MAP4K5, MAPKAPK5, MASTL, MBD4, MBOAT1, ME1, MECOM, MED4, MED6, MELK, MEST, METTL4, METTL9, MFN1, MGME1, MGP, MIB1, MICU2, MINPP1, MIS12, MIS18A, MISP3, MITD1, MKKS, MLF1, MLLT3, MLXIPL, MMP26, MMP7, MMUT, MND1, MNS1, MOB1B, MORC4, MOSPD1, MOSPD3, MPHOSPH10, MRFAP1L1, MRPL1, MRPL13, MRPL15, MRPL19, MRPL22, MRPS28, MRPS9, MSH2, MSH6, MSL2, MSMO1, MT1F, MT1G, MT1M, MTCL1, MTERF3, MTIF2, MTIF3, MTO1, MTPAP, MTRES1, MTSS2, MUC5B, MUC8, MYB, MYH10, MYO1B, NAA15, NAE1, NALF1, NAP1L3, NAP1L5, NAT1, NCAPG, NCAPG2, NCEH1, NDC80, NDP, NDUFA5, NDUFAF4, NEFM, NEK4, NEMF, NETO2, NFU1, NFYB, NHS, NIPSNAP2, NIPSNAP3A, NLGN2, NLK, NME5, NME7, NMT2, NPAS3, NPPA, NPW, NR1D1, NR4A1, NRBF2, NRSN2, NSF, NSRP1, NTN4, NUCB2, NUDCD2, NUDT12, NUDT15, NUDT5, NUF2, NUP35, NUP62CL, NUSAP1, OARD1, OAT, OBI1, OIP5, OLFM4, OPN3, ORC6, OSBPL1A, OSBPL9, OSGIN1, OSTF1, OTUD6B, OXR1, P2RY14, PABIR2, PABPC4L, PAEP, PAK1IP1, PAK4, PALB2, PALLD, PAPOLA, PARG, PAXIP1, PBDC1, PBK, PCDH1, PCDHB16, PCLAF, PCMTD2, PCNA, PCSK5, PCYOX1, PDCD10, PDCD4, PDCD7, PDE4DIP, PDGFC, PDHB, PDHX, PDIA3, PEG3, PENK, PET117, PEX2, PGM2, PHACTR2, PHAX, PHKB, PHYH, PI16, PIBF1, PIERCE2, PIGK, PIP5K1B, PIP5K1C, PJVK, PKHD1L1, PKM, PLA2G2A, PLA2G4A, PLA2G4F, PLA2G7, PLCB4, PLEC, PLEKHB2, PLEKHG1, PLEKHG5, PLIN4, PLK2, PLOD2, PLPP6, PLPPR4, PLRG1, PMAIP1, PNMA8A, PNPLA2, PNPLA6, POC1B, PODXL, POGLUT1, POGLUT2, POGLUT3, POLA1, POLE2, POLI, POLK, POLR2B, POLR3B, POP5, POSTN, POT1, PPDPF, PPIC, PPID, PPIL1, PPIL4, PPIP5K2, PPP1R1B, PPP1R2, PPP2R3C, PPP2R5C, PPP3R1, PPT1, PPT2, PPWD1, PRAF2, PRAMEF11, PRB1, PRB3, PRC1, PRELID3B, PRF1, PRH1-TAS2R14, PRICKLE1, PRKCSH, PRKD1, PRMT3, PRMT6, PROM1, PRPF18, PRPF38A, PRPF39, PRPS2, PRPSAP2, PRR12, PRR19, PRSS12, PRTFDC1, PSCA, PSD3, PSIP1, PSMA2, PSMA5, PSMA6, PSMD14, PSPH, PTCD3, PTER, PTMS, PTP4A2, PTPA, PUS7, QNG1, QTRT2, RAB11FIP2, RAB1B, RAB22A, RAB23, RAB31, RAB3IL1, RACGAP1, RAD51AP1, RAI14, RAMP2, RANBP6, RAP1GDS1, RAP2C, RARG, RARS1, RASD1, RASGRP1, RAVER1, RB1CC1, RBBP5, RBBP7, RBIS, RBM25, RBM3, RBM34, RBM4, RCBTB2, RCN2, RDH11, RECQL, RESF1, RFC1, RFC4, RGMA, RGS7BP, RHOB, RHOBTB1, RHOQ, RHOT1, RIDA, RILP, RIN1, RINT1, RIT1, RLF, RLIG1, RMI1, RND3, RNF141, RNF20, RNF39, RNFT1, ROBO1, RP2, RPAP3, RPE, RPF1, RPGRIP1L, RPRM, RPS6KA4, RPS6KC1, RRM1, RRM2, RRM2B, RRN3, RRP15, RSPH1, RSRC1, RTCA, RUBCNL, RUNDC3B, RWDD3, S100A1, SACM1L, SACS, SAMHD1, SAMTOR, SANBR, SATB2, SAXO6, SBNO2, SCAF1, SCAF8, SCAPER, SCGB3A1, SCNN1G, SCPEP1, SCYL3, SDAD1, SDC2, SDHAF3, SEC23A, SEC24B, SELENOF, SERAC1, SERINC1, SERPINA3, SERPING1, SERTAD2, SEZ6, SF3A2, SF3B4, SFN, SFRP4, SGCE, SGO2, SH2B2, SH3BP1, SHCBP1, SHKBP1, SHPRH, SIRPB1, SIT1, SKA1, SKIC3, SKIC8, SLBP, SLC12A2, SLC16A14, SLC16A3, SLC18B1, SLC19A2, SLC25A32, SLC25A43, SLC25A46, SLC27A6, SLC30A2, SLC30A5, SLC35A1, SLC35A5, SLC38A6, SLC38A9, SLC39A10, SLC39A6, SLC44A3, SLC47A1, SLC4A1AP, SLC4A2, SLC66A3, SLC9A6, SLCO4A1, SLFN11, SLITRK6, SLTM, SLU7, SMARCA1, SMARCA5, SMC2, SMC3, SMC4, SMIM15, SMNDC1, SMURF2, SMYD3, SNTN, SNX2, SNX30, SOCS3, SOD3, SORBS3, SPA17, SPAG1, SPAG5, SPATA31G1, SPATA7, SPC25, SPRED3, SPRYD3, SPSB4, SPTAN1, SRBD1, SRP54, SRP72, SRSF10, SSB, SSBP1, SSC4D, SSC5D, ST6GAL2, STAMBPL1, STIL, STK39, STRN4, STT3B, STX18, STXBP2, STXBP6, SUB1, SUCLA2, SUCO, SUMO1, SUPT20H, SWAP70, SYDE2, SYNC, SYNJ2BP, SYT1, SYTL4, TACR2, TADA1, TAF11, TAF1A, TAF1D, TARS1, TAX1BP1, TBC1D31, TBC1D32, TBCCD1, TBPL1, TCEAL7, TCEAL8, TCEAL9, TCN1, TDP2, TEFM, TEX9, TFB2M, TFF3, TG, TGFB1, THAP1, THAP10, THOC7, THUMPD1, TIGAR, TIGD1, TIGD2, TIPIN, TLCD3B, TLE2, TLN1, TMA16, TMEM117, TMEM123, TMEM126A, TMEM135, TMEM144, TMEM14B, TMEM167A, TMEM17, TMEM170B, TMEM178A, TMEM200A, TMEM214, TMEM237, TMEM263, TMEM35A, TMEM69, TMEM87B, TMF1, TMSB15A, TNFAIP2, TNFSF10, TNFSF12, TNK1, TOB2, TOGARAM1, TOMM20, TOP2A, TOP2B, TOPBP1, TOPORS, TPRKB, TRAPPC1, TRAPPC11, TRAPPC13, TRAPPC2, TRAPPC6B, TRIB2, TRIM24, TRIM28, TRIM59, TRIM6, TRIP4, TRMT10C, TRMT11, TRMT6, TRPM5, TSLIG3B, TSNAX, TSPAN6, TSPYL5, TSR1, TTC33, TTF2, TTK, TUBE1, TUNAR, TWSG1, TXNDC16, TXNDC9, TYMS, U2SURP, UBA3, UBALD1, UBE2D1, UBE2Q2, UBE2T, UBE2V2, UBLCP1, UBQLN1, UBR3, UBXN11, UBXN4, UBXN8, UCHL3, UCP2, UFL1, UFSP2, UGDH, UGT8, UNC93B1, UPF2, UPRT, UQCRC2, USP1, USP16, USP46, USP5, UTP11, UTP20, UTP3, UXS1, VAMP2, VAMP7, VASH2, VBP1, VEZT, VLDLR, VPS29, VPS45, VPS4B, VPS54, VRK1, WASHC2C, WASHC3, WBP4, WDR11, WDR41, WDR44, WDR47, WIF1, WNT10B, XAB2, YEATS4, YIPF5, YME1L1, YTHDF2, YWHAB, ZBBX, ZBED8, ZBTB11, ZBTB2, ZBTB35, ZBTB41, ZBTB6, ZBTB7B, ZC3H12C, ZC3H7A, ZCRB1, ZDHHC13, ZDHHC23, ZFAND1, ZFP1, ZFP36, ZFPM1, ZHX1, ZNF112, ZNF121, ZNF14, ZNF140, ZNF189, ZNF200, ZNF217, ZNF22, ZNF227, ZNF23, ZNF25, ZNF260, ZNF277, ZNF280D, ZNF281, ZNF304, ZNF329, ZNF358, ZNF367, ZNF385A, ZNF420, ZNF440, ZNF45, ZNF462, ZNF468, ZNF506, ZNF521, ZNF566, ZNF573, ZNF580, ZNF594, ZNF596, ZNF605, ZNF628, ZNF639, ZNF711, ZNF766, ZNF776, ZNF823, ZNF83, ZNF880, ZNRF2, ZSCAN16, ZSWIM9, ZUP1, ZWILCH, ZWINT, ZYX

Column: Table_1.xlsx-DvC_PEsamples-gene_symbol
Caption: Stratified analysis allowed the identification of phase and disease stage where dysregulation occurred ( **Supplementary Table S1**)  Click here for additional data file
Genes (2466): AAAS, AASDHPPT, ABAT, ABCA2, ABCB10, ABCB7, ABCB9, ABCE1, ABCG2, ABHD14A, ABHD14B, ABHD3, ABI1, ABRAXAS1, ABTB1, ACAD8, ACADM, ACAP3, ACBD3, ACBD4, ACBD5, ACER3, ACKR1, ACOT13, ACOX1, ACSL1, ACSL3, ACTG2, ACTL6A, ACTR10, ACTR2, ACTR6, ACYP1, ADAM12, ADAM15, ADAMTS10, ADAMTS19, ADAMTS3, ADAMTSL4, ADAT1, ADAT3, ADCK5, ADCY8, ADGRB1, ADGRL1, ADGRL4, ADH5, ADIRF, ADNP, ADRA2C, AFG2B, AFG3L2, AGA, AGGF1, AGL, AGPAT1, AGPS, AGR3, AHCYL1, AIFM1, AIRIM, AK3, AK6, AK8, AKIRIN1, AKR1C3, ALDH16A1, ALDH1A1, ALDH3B1, ALDH9A1, ALG14, ALG2, ALG3, ALG5, ALMS1, ALPG, ALPP, AMHR2, AMIGO2, AMMECR1, AMMECR1L, AMZ2, ANAPC2, ANAPC4, ANGEL2, ANK2, ANK3, ANKIB1, ANKMY2, ANKRA2, ANKRD12, ANKRD13B, ANKRD13C, ANKRD27, ANKRD29, ANKRD6, ANLN, ANO4, ANP32E, ANXA1, ANXA3, ANXA7, AP2A1, AP3M2, AP5M1, APLP1, APOBEC3B, APOD, APOLD1, APP, APPL1, AQP3, ARB2A, AREL1, ARFGAP3, ARFIP2, ARHGAP12, ARHGAP18, ARHGDIA, ARHGEF1, ARHGEF3, ARID4A, ARL1, ARL14EP, ARL15, ARL4D, ARL5A, ARL6IP1, ARL6IP5, ARL8B, ARLN, ARMC1, ARMC3, ARMC5, ARMCX1, ARMCX3, ARMCX5, ARMH4, ARPC2, ARRDC1, ARRDC3, ARRDC4, ASAP2, ASB3, ASF1A, ASIC4, ASNSD1, ASPDH, ASPM, ATAD1, ATAD2, ATF1, ATG4C, ATG5, ATG9A, ATL1, ATMIN, ATOSA, ATOSB, ATP10D, ATP13A2, ATP1B1, ATP1B3, ATP23, ATP2B1, ATP2C1, ATP5F1A, ATP5PB, ATP5PO, ATP6V0E2, ATP6V1D, ATP6V1F, ATP8B1, ATPAF1, ATPSCKMT, ATR, AUH, AURKA, AVP, B3GALNT1, B3GNT8, BAG2, BAG5, BANF1, BAZ1A, BAZ2B, BBC3, BBIP1, BBLN, BBOF1, BBS12, BBS2, BBS4, BBS7, BBX, BCAM, BCAS2, BCCIP, BCL2L1, BCL3, BCL9L, BCLAF3, BDH2, BEX5, BICD2, BICRA, BIRC6, BIRC7, BIVM, BLOC1S2, BLOC1S6, BMPR2, BNIP2, BNIP3L, BORA, BORCS7, BPGM, BPIFA2, BPIFB1, BRAP, BRCC3, BRD7, BRIX1, BRSK1, BSG, BTAF1, BTBD1, BTBD10, BTBD2, BTBD3, BTG2, BTG3, BTN3A2, BTN3A3, BUB1B, BUB3, BZW2, C14orf119, C16orf86, C16orf89, C17orf58, C17orf75, C18orf21, C19orf33, C1D, C1GALT1C1, C1QA, C1QL1, C1QTNF12, C1QTNF7, C1orf159, C1orf94, C2CD4C, C2CD5, C2orf69, C2orf76, C3orf38, C4orf46, C5orf15, C5orf34, C6orf120, C6orf62, C7orf25, C7orf57, C8orf48, C8orf76, C8orf82, C9orf78, CA2, CA4, CAAP1, CACHD1, CACTIN, CADM1, CALHM2, CALM1, CAMSAP3, CAP1, CAP2, CAPN2, CAPN7, CAPSL, CAPZA2, CARD16, CASP3, CASP6, CASP7, CASP8AP2, CAST, CAT, CAV1, CAV2, CBLC, CBR4, CBX3, CCAR1, CCDC106, CCDC146, CCDC28A, CCDC43, CCDC47, CCDC59, CCDC85B, CCDC91, CCDC92B, CCL21, CCL25, CCL27, CCNA1, CCNA2, CCNB1, CCNB1IP1, CCNB2, CCNC, CCNE2, CCNG1, CCNH, CCNJ, CCNYL1, CCT2, CCT4, CCT6A, CCT6B, CCT8, CD109, CD320, CD37, CD58, CD74, CDC16, CDC23, CDC27, CDC37L1, CDC42EP1, CDC42EP5, CDC5L, CDC6, CDC7, CDCA7L, CDH13, CDK1, CDK16, CDK18, CDK7, CDKN1B, CDKN2AIP, CDKN3, CDO1, CEBPD, CEBPG, CEBPZ, CENPB, CENPC, CENPE, CENPF, CENPH, CENPK, CENPL, CENPS, CENPU, CENPW, CEP135, CEP162, CEP19, CEP192, CEP43, CEP55, CEP57, CEP63, CEP70, CEP76, CEP78, CERCAM, CERT1, CETN2, CETN3, CFAP263, CFAP36, CFAP95, CFD, CFI, CFL1, CHAC1, CHAC2, CHCHD3, CHD1, CHD9, CHEK1, CHID1, CHML, CHMP2B, CHMP4C, CHMP5, CHORDC1, CHPF, CHST12, CHSY1, CHUK, CHURC1, CIBAR1, CIC, CIDEB, CIPC, CIRSR, CITED4, CLCC1, CLCN3, CLDN3, CLDN4, CLDN5, CLEC3B, CLGN, CLIC2, CLIP3, CLK1, CLK4, CLMP, CLNS1A, CLPTM1, CLPX, CLTC, CMAS, CMPK2, CMSS1, CMTM6, CMTR2, CNEP1R1, CNN3, CNOT2, CNOT6, CNOT7, CNTN3, COG2, COIL, COL21A1, COL5A2, COL6A1, COL6A2, COL9A2, COMMD10, COMMD2, COMMD8, COPB2, COPE, COPS2, COPS3, COPS4, COPS5, COQ10B, COQ2, COQ3, COQ5, COQ8B, CORO1B, CORO1C, COX18, COX20, COX7B, CPE, CPM, CPNE7, CPOX, CPSF2, CPSF3, CPTP, CRACD, CRACR2B, CREB3L1, CRIM1, CRIP2, CRISP3, CRISPLD1, CRLF3, CRNKL1, CRTC1, CRTC2, CRY1, CRYZ, CRYZL1, CSDE1, CSE1L, CSF3, CSHL1, CSNK1A1, CSRNP1, CSRP2, CST1, CSTF1, CSTF2, CSTF2T, CSTF3, CTBP2, CTDSP1, CTF1, CTHRC1, CTNNB1, CTPS1, CTR9, CTSW, CTSZ, CTTNBP2NL, CTXN1, CUL1, CUL2, CUL3, CUTC, CWC22, CWC27, CXorf38, CYGB, CYP11B2, CYP17A1, CYP2A13, CYP2S1, CYP4A11, CYP4F12, CYP51A1, CYYR1, DAAM1, DACH1, DACT1, DACT2, DAP3, DARS1, DBF4, DBR1, DCAF13, DCAF15, DCAF16, DCBLD1, DCDC2, DCK, DCPH1, DCTN4, DDHD2, DDX1, DDX18, DDX20, DDX21, DDX5, DDX55, DDX60, DDX60L, DEDD2, DEK, DENND4C, DENR, DEPDC1B, DERA, DHX15, DHX29, DHX40, DIO2, DIPK1A, DIS3, DIS3L, DKK3, DKKL1, DLD, DLGAP5, DLL4, DMTF1, DMTN, DMWD, DMXL1, DMXL2, DNAAF10, DNAAF2, DNAAF4, DNAI7, DNAJA1, DNAJA2, DNAJB14, DNAJB6, DNAJC10, DNAJC16, DNAJC2, DNAJC9, DNM1, DNM1L, DNTTIP2, DOCK10, DOCK4, DOHH, DONSON, DPF1, DPH3, DPM1, DPP7, DPP8, DPY19L1, DPY19L3, DPY30, DPYSL2, DRAM2, DRC9, DROSHA, DSG2, DSN1, DTL, DUOX1, DUSP1, DUSP12, DUSP2, DYNC1LI1, DYNC1LI2, DYNC2LI1, DZIP1, E2F8, EAF1, EAPP, EBAG9, EBI3, EBNA1BP2, ECHDC1, ECI2, ECPAS, ECT2, EDNRA, EDNRB, EED, EEF1A1, EEF1AKMT2, EEF1AKMT4, EEFSEC, EEIG2, EFCAB7, EFEMP1, EFHD1, EFL1, EFNA3, EGFL6, EGFL7, EGR1, EHBP1, EHHADH, EI24, EID1, EIF2A, EIF2AK3, EIF2AK4, EIF2B1, EIF2S1, EIF2S3, EIF3E, EIF3F, EIF3J, EIF3L, EIF3M, EIF5, EIF5B, ELF1, ELK1, ELMOD2, ELN, ELOC, ELOVL6, ELP1, ELP4, EMILIN3, EML1, EML3, EMP3, ENOPH1, ENPEP, ENPP2, ENPP5, ENTPD2, ENTPD7, EOGT, EPB41L2, EPB41L3, EPC2, EPHB6, EPHX1, EPN1, EPPK1, EPS15, EPS8, ERBIN, ERF, ERGIC2, ERI1, ERLIN2, ERMAP, ERMP1, ESD, ESF1, ESRP1, ETAA1, ETF1, ETFA, ETFDH, ETHE1, ETNPPL, ETV2, EXOC1, EXOC2, EXOC3L2, EXOC5, EXOC8, EXOSC10, EXOSC8, EXTL2, EZH2, F13A1, F2R, FAHD1, FAIM, FAM110C, FAM110D, FAM114A1, FAM114A2, FAM13B, FAM169A, FAM174C, FAM20B, FAM217B, FAM220A, FAM221A, FAM222A, FAM234A, FAM3A, FAM3D, FAM43A, FAM81B, FAM8A1, FANCI, FANCL, FAP, FAR1, FASTKD1, FASTKD2, FASTKD3, FBN1, FBN2, FBRS, FBXL4, FBXL5, FBXO11, FBXO2, FBXO33, FBXO44, FBXO5, FBXO8, FCGBP, FEM1C, FERMT2, FERRY3, FGF19, FH, FHL3, FIGNL1, FIRRM, FIZ1, FKBP14, FKBP8, FKTN, FLVCR1, FMR1, FNBP1L, FNDC10, FNDC4, FNTA, FOCAD, FOLH1, FOLR1, FOS, FOSB, FOSL1, FPGT, FREM2, FRMD4B, FRMD6, FRS3, FSAF1, FUNDC1, FURIN, FXYD1, FXYD5, FYTTD1, FZD6, G2E3, G6PC3, GABRP, GAL3ST1, GALNT1, GALNT12, GALNT3, GALNT7, GARIN5A, GAS2, GATM, GBE1, GBP1, GBP3, GCA, GCH1, GCLC, GDI2, GEMIN2, GEMIN5, GEN1, GET1, GFER, GFPT1, GGH, GGPS1, GGTA1, GHDC, GHR, GHRL, GIMAP2, GIMAP7, GINM1, GIPC1, GJA8, GJB6, GLA, GLCE, GLI4, GLIPR1, GLIS3, GLMN, GLT8D1, GLT8D2, GLUD1, GMCL1, GMFB, GMNN, GNAI1, GNAI3, GNG12, GNL2, GNL3, GNLY, GNPAT, GNPDA2, GNPTAB, GOLGA5, GOLGA7B, GOLGA8A, GOLM1, GOLM2, GON7, GORAB, GPAA1, GPAM, GPATCH1, GPATCH4, GPBP1, GPC1, GPIHBP1, GPM6B, GPN3, GPNMB, GPR108, GPR137C, GPR146, GPR153, GPR162, GPSM3, GPX3, GPX8, GRAMD1C, GRAMD2B, GRB14, GREM2, GRINA, GRSF1, GRWD1, GSAP, GSDME, GSKIP, GSPT2, GSTT4, GTF2B, GTF2E2, GTF2H1, GTF2H3, GTPBP8, GUCA2A, GXYLT1, GYG1, GYS1, H2AZ1, H2AZ2, H3C2, HACD2, HACD3, HACE1, HACL2, HADH, HADHB, HARS2, HAT1, HAUS1, HAUS3, HAUS6, HDAC10, HDAC7, HDGFL3, HDHD2, HDHD3, HEATR5A, HEATR5B, HECTD3, HERC6, HERPUD2, HEXB, HGH1, HGS, HIBADH, HIBCH, HIGD1A, HIKESHI, HIP1R, HK2, HLTF, HMCN1, HMCN2, HMG20A, HMGB1, HMGB2, HMGCR, HMGN3, HMMR, HMX1, HNF1B, HNRNPA2B1, HNRNPA3, HNRNPC, HNRNPDL, HNRNPH1, HNRNPH3, HPCA, HPS5, HS2ST1, HSBP1, HSD11B2, HSD17B12, HSD17B4, HSDL2, HSF2, HSP90AA1, HSP90B1, HSPA12A, HSPA13, HSPA4, HSPB6, HSPBAP1, HSPG2, HSPH1, HTR2B, HYLS1, IARS1, IARS2, IBTK, ICE1, IDUA, IER2, IER3, IER3IP1, IFI16, IFI44, IFI44L, IFIH1, IFIT1, IFIT3, IFRD1, IFT38, IFT70A, IFTAP, IGFALS, IGSF8, IGSF9, IK, IKBIP, IL13RA1, IL15, IL17C, IL2RG, IL33, IL34, ILF2, IMPA1, IMPACT, INAFM1, ING2, INKA1, INO80E, INSIG2, INTS12, INTS13, INTS2, INTS7, INTS8, INTU, INVS, IPO5, IPO7, IQGAP1, IQGAP2, IQSEC2, IRAK1BP1, IRF2BP1, IRX3, ISCA1, ISYNA1, ITFG1, ITGA6, ITGB3BP, ITPKC, IVNS1ABP, JADE3, JAK1, JKAMP, JOSD2, JSRP1, JUNB, JUND, JUP, KANK3, KARS1, KATNA1, KATNBL1, KBTBD6, KBTBD7, KCNG1, KCNS1, KCTD13, KCTD18, KCTD3, KDM3A, KDSR, KGD4, KIAA0232, KIAA1586, KIF11, KIF14, KIF15, KIF20A, KIF21A, KIF23, KIF4A, KIFAP3, KIFBP, KIN, KIR2DS4, KIRREL2, KIZ, KLF10, KLF16, KLHDC2, KLHL15, KLHL2, KLHL5, KLHL8, KLK1, KLK11, KMO, KMT2E, KMT5C, KPNA1, KPNA2, KPNA3, KPNA4, KPNB1, KRABD4, KRABD5, KRIT1, KRT13, KYAT3, LACTB2, LAD1, LAMA1, LAMB1, LAMP2, LAMTOR3, LAP3, LARGE2, LARP7, LARS1, LCLAT1, LCN1, LCN2, LDHB, LEFTY1, LEO1, LEPROT, LGALS3BP, LGALSL, LHFPL6, LHPP, LIAS, LILRA4, LILRB3, LIMA1, LIMCH1, LIMD2, LIMS1, LIMS2, LIN7C, LIPA, LIPT1, LLPH, LMF2, LMNB1, LNPK, LOC400499, LONRF2, LPCAT4, LPIN3, LRBA, LRFN1, LRFN5, LRIF1, LRP11, LRPPRC, LRR1, LRRC1, LRRC10B, LRRC17, LRRC25, LRRC37A3, LRRC40, LRRC49, LRRC4B, LRRC61, LRRC75B, LRRFIP1, LRRN1, LSG1, LSM14A, LSM5, LTA4H, LTBP4, LTF, LXN, LY6E, LY75, LYN, LYPLA1, LYRM1, LYRM7, LYSET, LYSMD3, LYZ, LZIC, M6PR, MACO1, MACROD1, MAD2L1, MAF1, MAG, MAGT1, MAL2, MAMDC2, MAMDC4, MAN2A1, MAP1LC3A, MAP1LC3B, MAP1S, MAP2K4, MAP3K11, MAP3K20, MAP3K4, MAP4K2, MAP4K3, MAP4K4, MAP4K5, MAPK12, MAPK8IP3, MAPKAPK5, MARCHF7, MASTL, MAZ, MBD3, MBD4, MBD6, MBOAT1, MC1R, MCM6, MCMBP, MDFI, MDH1, ME1, MECOM, MED16, MED4, MED6, MEIS2, MELK, MEN1, MEPCE, MEST, METAP2, METTL18, METTL25B, METTL26, METTL4, METTL5, METTL9, MFAP1, MFN1, MFSD1, MGME1, MGP, MIB1, MICU2, MID1, MIEF2, MIER2, MIIP, MIMS2, MINDY2, MINPP1, MIS12, MIS18A, MIS18BP1, MISP3, MITD1, MIX23, MKKS, MLF1, MLF2, MLLT3, MLXIPL, MMADHC, MMP12, MMP26, MMP7, MMUT, MNAT1, MND1, MNMIP1, MNS1, MOB1B, MORC4, MORF4L1, MOSPD1, MOSPD3, MPDZ, MPHOSPH10, MRFAP1L1, MROH6, MRPL1, MRPL13, MRPL15, MRPL19, MRPL22, MRPL3, MRPL30, MRPL38, MRPL42, MRPL47, MRPL50, MRPS10, MRPS21, MRPS27, MRPS28, MRPS31, MRPS9, MRS2, MSH2, MSH6, MSL2, MSMO1, MT1M, MTCH2, MTCL1, MTDH, MTERF1, MTERF2, MTERF3, MTFMT, MTFP1, MTFR2, MTIF2, MTIF3, MTMR2, MTO1, MTPAP, MTR, MTRES1, MTREX, MTSS2, MTX2, MUC5AC, MUC5B, MUC8, MVB12A, MXD3, MXRA8, MYB, MYH10, MYL10, MYL5, MYO1B, MYO6, MYOZ1, NAA15, NAA50, NAA80, NADK2, NAE1, NALF1, NALF2, NANP, NAP1L3, NAP1L5, NAPG, NARS1, NAT1, NAT14, NBN, NCAPG, NCAPG2, NCBP1, NCEH1, NCOA4, NDC80, NDP, NDUFA5, NDUFAF1, NDUFAF4, NDUFAF7, NECAB3, NEFM, NEK4, NEK7, NEMF, NET1, NETO2, NEXN, NFE2L2, NFU1, NFYB, NGFR, NGLY1, NHERF2, NHS, NIBAN2, NID2, NIPA2, NIPSNAP2, NIPSNAP3A, NIT2, NLGN2, NLK, NME5, NME7, NMI, NMT2, NNAT, NOC3L, NOL7, NOL8, NOP58, NOXA1, NPAS3, NPEPPS, NPHP3, NPIPB15, NPM1, NPM2, NPPA, NPTN, NPW, NPY1R, NR1D1, NR1H2, NR2C2, NR4A1, NRAS, NRBF2, NRDC, NRGN, NRIP1, NRM, NRSN2, NSF, NSRP1, NT5C2, NT5C3A, NT5M, NTHL1, NTN4, NUCB1, NUCB2, NUDCD1, NUDCD2, NUDT12, NUDT15, NUDT21, NUDT5, NUDT6, NUDT9, NUF2, NUFIP1, NUP107, NUP205, NUP35, NUP62CL, NUP88, NUSAP1, OARD1, OAT, OBI1, ODC1, OGFR, OIP5, OLFM4, OMA1, OPA1, OPN3, ORC3, ORC4, ORC6, ORMDL1, OSBPL11, OSBPL1A, OSBPL9, OSGIN1, OSR1, OSTF1, OTUB1, OTUD6B, OXR1, P2RY14, PABIR2, PAG1, PAGE4, PAK1IP1, PAK4, PALB2, PALLD, PALM, PAPOLA, PAPSS1, PAPSS2, PARD6A, PARG, PARP2, PAXIP1, PAXX, PBDC1, PBK, PCDH1, PCDHB16, PCID2, PCIF1, PCLAF, PCMT1, PCMTD2, PCNA, PCSK5, PCYOX1, PDCD10, PDCD4, PDE4DIP, PDGFC, PDHB, PDHX, PDIA3, PDIA6, PDLIM7, PDS5A, PDZD8, PEBP4, PEG3, PER1, PET117, PEX11G, PEX2, PEX3, PF4, PFKFB3, PGAP6, PGBD1, PGF, PGK1, PGM2, PGM3, PHACTR2, PHAX, PHKB, PHTF1, PHYH, PI16, PI4K2B, PIBF1, PICALM, PICK1, PIERCE2, PIGF, PIGK, PIGM, PIGW, PIK3CA, PIP5K1B, PIP5K1C, PJVK, PKD1, PKD2, PKM, PKMYT1, PKN1, PLA2G4A, PLA2G4F, PLA2G7, PLAGL1, PLCB4, PLD3, PLEC, PLEKHA1, PLEKHB2, PLEKHF1, PLEKHG1, PLEKHG5, PLEKHH1, PLIN2, PLIN4, PLK2, PLOD2, PLPBP, PLPP6, PLPPR2, PLPPR4, PLRG1, PLS1, PLS3, PLTP, PMAIP1, PNMA8A, PNN, PNP, PNPLA2, PNPLA6, PNPLA8, PNPT1, POC1B, PODXL, POGLUT1, POGLUT2, POGLUT3, POLA1, POLD1, POLE2, POLI, POLK, POLR2B, POLR3B, PON2, POP5, POR, POSTN, POT1, PPA1, PPA2, PPCS, PPDPF, PPIC, PPID, PPIG, PPIL1, PPIL4, PPIP5K2, PPP1CC, PPP1R12A, PPP1R15A, PPP1R15B, PPP1R1B, PPP1R2, PPP2CA, PPP2R3C, PPP2R5C, PPP3CA, PPP3CB, PPP3R1, PPP4C, PPP4R1, PPT1, PPT2, PPWD1, PRAF2, PRAMEF11, PRB1, PRB3, PRC1, PRDX1, PRDX3, PRELID3B, PRH1-TAS2R14, PRICKLE1, PRICKLE3, PRIM1, PRKAR1B, PRKAR2B, PRKCSH, PRKD1, PRKRA, PRMT3, PRMT6, PRODH2, PROM1, PRPF18, PRPF38A, PRPF39, PRPS2, PRPSAP2, PRR12, PRR19, PRR36, PRR5, PRRC2A, PRRC2C, PRRG2, PRRT1, PRRX2, PRSS12, PRSS8, PRTFDC1, PSCA, PSD, PSD3, PSIP1, PSMA2, PSMA3, PSMA4, PSMA5, PSMA6, PSMB1, PSMC2, PSMD1, PSMD10, PSMD14, PSMD6, PSMD7, PSPH, PTCD3, PTER, PTGDS, PTMS, PTN, PTP4A2, PTP4A3, PTPA, PUS3, PUS7, PWWP2B, PXDN, PXK, PXYLP1, PYGO2, PYROXD1, QNG1, QPCT, QRSL1, QTRT2, RAB11FIP2, RAB1A, RAB1B, RAB22A, RAB23, RAB27A, RAB28, RAB31, RAB3IL1, RAB8B, RAB9A, RABGGTB, RACGAP1, RAD21, RAD23B, RAD50, RAD51AP1, RAI14, RALA, RALGAPA1, RAMP2, RAN, RANBP6, RANBP9, RAP1GDS1, RAP2C, RAPH1, RARG, RARS1, RASD1, RASGRP1, RASL10B, RASSF2, RAVER1, RB1CC1, RBBP5, RBBP7, RBBP8, RBBP8NL, RBIS, RBM12, RBM25, RBM3, RBM34, RBM4, RBM45, RBM6, RBMS1, RBMX, RBMXL1, RBPJ, RC3H1, RCAN2, RCBTB2, RCE1, RCN2, RCOR2, RDH11, RECK, RECQL, REEP6, REG3G, REL, RELA, RESF1, RETREG1, REXO1, REXO2, RFC1, RFC4, RFC5, RFNG, RGMA, RGS7BP, RHOB, RHOBTB1, RHOD, RHOG, RHOQ, RHOT1, RIDA, RILP, RIN1, RIN2, RINT1, RIOK1, RIT1, RLF, RLIG1, RMDN1, RMI1, RND3, RNF11, RNF111, RNF13, RNF138, RNF14, RNF141, RNF167, RNF169, RNF180, RNF20, RNF208, RNF39, RNFT1, ROBO1, RP2, RPA1, RPAP3, RPE, RPF1, RPF2, RPGRIP1L, RPP25L, RPRD1A, RPS6KA4, RPS6KC1, RRAS, RRAS2, RRM1, RRM2, RRM2B, RRN3, RRP15, RSL24D1, RSPH1, RSPO3, RSPRY1, RSRC1, RSRC2, RSRP1, RTCA, RTEL1, RTN4IP1, RTN4R, RTRAF, RUBCNL, RUNDC3B, RUSF1, RWDD3, RYK, SACM1L, SACS, SAMD1, SAMD3, SAMHD1, SAMTOR, SANBR, SARAF, SATB2, SAV1, SAXO6, SBNO2, SCAF1, SCAF8, SCAMP4, SCAPER, SCARF2, SCFD1, SCGB3A1, SCNN1A, SCOC, SCP2, SCPEP1, SCT, SCYL3, SDAD1, SDC2, SDCBP, SDHAF3, SDHD, SEC22A, SEC23A, SEC23B, SEC24B, SEC31A, SEC62, SEC63, SECTM1, SEH1L, SELENOF, SELENOI, SELENON, SEMA4B, SEMA4G, SENP6, SEPHS2, SEPTIN11, SERAC1, SERBP1, SERHL2, SERINC1, SERINC2, SERPINA3, SERPINB1, SERTAD2, SET, SEZ6, SEZ6L2, SF3A2, SF3B4, SFRP5, SGCE, SGO2, SGPP1, SH2B2, SH3BP1, SH3GL1, SHARPIN, SHCBP1, SHISA4, SHKBP1, SHPRH, SHROOM1, SIRT2, SIT1, SKA1, SKIC3, SKIC8, SLBP, SLC10A3, SLC12A2, SLC16A14, SLC16A3, SLC16A4, SLC16A6, SLC18B1, SLC19A2, SLC25A13, SLC25A32, SLC25A36, SLC25A40, SLC25A43, SLC25A46, SLC27A1, SLC27A6, SLC2A10, SLC2A8, SLC30A5, SLC30A9, SLC35A1, SLC35A5, SLC35B3, SLC37A2, SLC37A3, SLC38A2, SLC38A6, SLC38A9, SLC39A10, SLC39A4, SLC39A6, SLC44A3, SLC46A3, SLC48A1, SLC4A1AP, SLC4A2, SLC66A3, SLC67A1, SLC68A1, SLC9A6, SLFN11, SLTM, SLU7, SMAD1, SMAP1, SMARCA1, SMARCA5, SMARCE1, SMC2, SMC3, SMC4, SMG1, SMIM1, SMIM14, SMIM15, SMIM20, SMIM24, SMIM29, SMNDC1, SMURF2, SMYD3, SNAPC2, SNPH, SNRK, SNRNP27, SNRPB2, SNRPD1, SNTN, SNW1, SNX10, SNX14, SNX2, SNX30, SNX4, SNX6, SNX7, SOCS3, SOD3, SORBS3, SOWAHC, SOX10, SOX15, SOX18, SP140L, SPA17, SPAG1, SPAG5, SPART, SPAST, SPATA20, SPATA21, SPATA2L, SPATA31G1, SPATA7, SPATS2, SPC25, SPI1, SPOP, SPP1, SPPL2A, SPRED1, SPRED3, SPRYD3, SPSB1, SPSB4, SPTAN1, SPTLC2, SQOR, SRBD1, SRP54, SRP72, SRPK3, SRR, SRSF10, SRSF3, SRSF6, SRSF7, SS18L1, SSB, SSBP1, SSBP4, SSC4D, SSC5D, SSR1, SSR3, ST13, ST3GAL5, ST6GAL2, STAM, STAMBPL1, STARD3NL, STARD4, STIL, STING1, STK11, STK39, STRN4, STT3A, STT3B, STX12, STX18, STXBP2, STXBP3, STXBP6, SUB1, SUCLA2, SUCLG2, SUCO, SUDS3, SUGT1, SUMO1, SUPT20H, SUV39H2, SUZ12, SWAP70, SYDE2, SYNC, SYNCRIP, SYNJ2BP, SYT1, SYT11, SYTL4, TAB2, TAC4, TACR2, TADA1, TAF11, TAF1A, TAF1D, TAF5, TAF6, TAF7, TAF9, TAF9B, TANK, TARS1, TAX1BP1, TBC1D10A, TBC1D10B, TBC1D31, TBC1D32, TBC1D8B, TBCCD1, TBCE, TBCK, TBKBP1, TBPL1, TBXA2R, TCAIM, TCEAL7, TCEAL8, TCEAL9, TCF12, TCF15, TCP1, TDP2, TDRD3, TDRD7, TEFM, TELO2, TERF1, TESK1, TEX9, TFAP4, TFB2M, TFEB, TFF3, TG, TGDS, TGFB1, TGFBI, TGS1, THAP1, THAP10, THAP5, THOC2, THOC7, THUMPD1, THUMPD3, TICAM1, TIGAR, TIGD1, TIGD2, TIGD5, TIGD7, TIMCC, TIMM17A, TIMM21, TIMM8A, TIPIN, TJP2, TLCD1, TLCD3B, TLE2, TLN1, TM2D2, TM4SF18, TM7SF2, TM9SF2, TMA16, TMCO1, TMED10, TMEM115, TMEM117, TMEM123, TMEM126A, TMEM135, TMEM144, TMEM14B, TMEM150C, TMEM167A, TMEM168, TMEM17, TMEM170B, TMEM176A, TMEM200A, TMEM214, TMEM222, TMEM230, TMEM237, TMEM263, TMEM267, TMEM54, TMEM59L, TMEM69, TMEM87A, TMEM87B, TMEM88, TMF1, TMSB15A, TMTC3, TMUB1, TMX1, TNC, TNFAIP2, TNFRSF1A, TNFSF10, TNFSF12, TNK1, TNNI3, TNNT2, TOB2, TOGARAM1, TOMM20, TOMM70, TOP2A, TOP2B, TOPBP1, TOPORS, TP53, TP53TG5, TPBGL, TPM1, TPRA1, TPRKB, TPTEP2-CSNK1E, TPX2, TRAF5, TRAPPC1, TRAPPC11, TRAPPC13, TRAPPC2, TRAPPC6B, TRARG1, TRIB2, TRIM17, TRIM22, TRIM24, TRIM28, TRIM47, TRIM59, TRIM6, TRIP12, TRIP4, TRIT1, TRMT10C, TRMT11, TRMT6, TRMT61B, TRNT1, TRPM2, TRPM5, TRPT1, TRPV6, TSC22D4, TSKU, TSLIG1, TSLIG3A, TSLIG3B, TSN, TSNAX, TSPAN10, TSPAN13, TSPAN6, TSPYL4, TSPYL5, TSR1, TSTD2, TTBK1, TTC13, TTC14, TTC27, TTC3, TTC33, TTC8, TTF2, TTK, TUBE1, TUNAR, TUSC3, TWSG1, TXNDC16, TXNDC9, TXNRD1, TYMS, TYW2, TYW3, U2SURP, UAP1, UBA3, UBA5, UBALD1, UBE2D1, UBE2D3, UBE2E1, UBE2J1, UBE2K, UBE2Q2, UBE2T, UBE2V2, UBE4A, UBLCP1, UBP1, UBQLN1, UBR3, UBR7, UBXN11, UBXN4, UBXN7, UBXN8, UCHL3, UCP2, UFC1, UFL1, UFSP2, UGCG, UGDH, UGP2, UGT8, UNC119B, UNC93B1, UPF2, UPRT, UQCRC2, USF2, USP1, USP10, USP14, USP16, USP27X, USP33, USP46, USP47, USP5, USP8, UTP11, UTP18, UTP20, UTP3, UTP6, UXS1, VAC14, VAMP2, VAMP7, VASH2, VBP1, VCAN, VDAC3, VEZF1, VEZT, VGLL3, VLDLR, VPS26A, VPS29, VPS35, VPS37A, VPS45, VPS4B, VPS51, VPS54, VRK1, VTI1B, VWA5B2, VWA8, WAPL, WARS2, WASF3, WASHC2A, WASHC2C, WASHC3, WBP4, WDR11, WDR12, WDR19, WDR24, WDR26, WDR41, WDR44, WDR47, WDR70, WIF1, WIPI1, WNT10B, WNT5A, WNT8B, WSB2, XAB2, XPNPEP1, XPO1, XPOT, XRCC3, XRCC5, XRN2, YAE1, YARS2, YDJC, YEATS4, YES1, YIF1B, YIPF5, YME1L1, YTHDC2, YTHDF2, YWHAB, YWHAG, YWHAZ, ZBBX, ZBED8, ZBTB1, ZBTB11, ZBTB2, ZBTB22, ZBTB35, ZBTB41, ZBTB6, ZBTB7B, ZC3H12C, ZC3H15, ZC3H7A, ZC3H8, ZCCHC7, ZCCHC9, ZCRB1, ZDHHC13, ZDHHC23, ZDHHC24, ZFAND1, ZFP1, ZFP36, ZFP62, ZFPM1, ZG16B, ZHX1, ZKSCAN1, ZMAT5, ZMPSTE24, ZMYM1, ZMYM4, ZNF112, ZNF121, ZNF135, ZNF14, ZNF140, ZNF143, ZNF165, ZNF189, ZNF195, ZNF200, ZNF205, ZNF213, ZNF217, ZNF22, ZNF227, ZNF23, ZNF232, ZNF25, ZNF253, ZNF260, ZNF266, ZNF273, ZNF277, ZNF280D, ZNF281, ZNF282, ZNF296, ZNF304, ZNF32, ZNF320, ZNF329, ZNF358, ZNF367, ZNF385A, ZNF420, ZNF440, ZNF45, ZNF462, ZNF467, ZNF468, ZNF506, ZNF521, ZNF524, ZNF558, ZNF564, ZNF566, ZNF57, ZNF573, ZNF574, ZNF580, ZNF594, ZNF596, ZNF600, ZNF605, ZNF628, ZNF639, ZNF646, ZNF664, ZNF670, ZNF700, ZNF711, ZNF75A, ZNF766, ZNF776, ZNF823, ZNF83, ZNF837, ZNF879, ZNF880, ZNHIT3, ZNRF2, ZSCAN16, ZSWIM6, ZSWIM9, ZUP1, ZWILCH, ZWINT, ZYX
